Gene lists read by software from the paper's tables and supplementary files (Rummagene). Names were converted to human gene symbols, whatever the organism studied; row order is not kept.

Genes (215): IRF4, MS4A4A, ERGIC3, BCO2, CPT1B, PMS1, GSDMB, OPTN, IKZF3, NAPRT, HSP90B1, FADS3, IL10, PKNOX1, MICA, CD69, SLC22A4, CRCP, GTF2E2, ABO, SYCP2L, PVR, LIPA, CTF1, STARD13, KIF11, PAFAH1B2, FCER1A, CFB, SLC14A1, BTN1A1, RORA, CCR6, MAN2A2, BAIAP2L1, TRIM2, DNAAF10, GP6, GAB2, GSDMA, STBD1, HS6ST3, FARP2, WDR12, MYRF, MRAS, TRIM66, BIK, IRF1, CENPU, SLC4A7, MACIR, SNCA, MTCH2, GP1BA, ACE, CPEB1, FUT2, RBP4, FEN1, NKAIN3, CLN8, TF, TMEM258, ELOVL2, ETS1, SLA, CARD9, BLK, IRF6, SLC12A7, TSEN2, PLEKHH1, LBH, PRKCZ, TP53INP1, TNFSF15, STIMATE, HLA-DPB1, HLA-B, HLA-DQA2, MYH15, B3GALT4, SLC22A5, EPS15L1, MAPT, EREG, DUT, MROH8, ZFP90, TNFSF14, ILRUN, PBX2, AXIN1, MPDU1, SLC15A2, UBXN4, PLCL1, ACAN, PPM1E, LCAT, LPL, DCBLD1, RPN2, AHI1, IL18R1, CATSPER4, PSCA, BARD1, GPLD1, PRSS53, SDAD1, CDKN2A, BDNF, OXTR, FADS1, CRHR1, ALPL, HLA-DRB1, BACH2, CD40, TBKBP1, CHRNB4, MICAL3, DNAH11, ACSM1, MC1R, LMNB1, HLA-A, NFYC, CHRNA5, PCSK7, TOB2, ULK4, HHEX, FUT8, BET1L, VKORC1, CCHCR1, OSBPL7, BTNL2, DLG5, BIN1, TRAF3IP2, SLC67A1, SLC22A12, TNFSF4, SHTN1, MFAP2, FBXO40, TPM1, HIKESHI, SYNRG, EDC4, ABHD17C, ZBTB38, TNFSF13, CHI3L1, TSBP1, HLA-C, CFAP251, PLA2G7, NUP205, CDH1, PCSK9, KIF16B, RTF1, HLA-DRA, CNNM2, ATM, ORMDL3, CHRNA3, MLN, UBE2D1, FCRL3, RNPEP, GSTCD, DPYSL5, CDK4, CCND3, MTOR, CHD1L, SHB, ANGPTL3, MYCBPAP, PBRM1, DOCK7, SHBG, SLCO6A1, TRIM47, SIN3A, NTHL1, SH2B3, HNRNPC, FADS2, HLA-DQB1, ACADS, ZNF292, PI16, CYP2C18, ICOSLG, CYP4F8, GNL3, CBX1, NEGR1, IL33R, PTGFRN, LAMC2, MERTK, PUS10, TTC39B, TAS2R38, PRKAR2B, KLHDC8B, PAX8
Column: pone.0102612.s006.docx-0-GWAS_genes
Caption: proxy cis-rSNP in high LD (31 SNPs with LD 1.0 and 29 with LD>0.81 (**Table S2**)  SNPs associated with allele-specific expression of Refseq protein coding genes with published trait- or disease-associations from genome-wide association studies. (DOCX)  Click here for additional data file

Paper: PMC4099216
